Source: Rummagene, which extracts columns of genes from supplementary tables. Genes are given as human symbols even where the study used another organism, and not in the table's order.

Genes (967): ATP4B, NMBR, CRHR1, MYLK2, ADCY10, ADA, PAM, PI4KB, ATP1A1, DAO, NR1H4, ADRA1B, CCNC, KLK2, BRPF3, LRRK2, RARA, DUSP3, PKN1, IGF1R, INCENP, CLK4, ADORA1, OXTR, HRH4, HLA-A, SIGMAR1, RNPEP, HIPK4, PRKCA, BCL2, NPC1, TPMT, ITGA2, CA5B, PGR, NPC1L1, MAPK14, OPRK1, CDK8, PITRM1, BRS3, ROCK1, CISD1, HPGD, PGGT1B, POLG, UGT2B7, TAS2R31, TTL, GRIA2, DOT1L, NOS2, TSPO, CDK5, PRCP, EPHX2, EPHX1, CDK3, HDAC9, PRKCQ, FLT3, EEF2K, PHKG2, BAD, THRA, HSD17B3, IKBKB, IMPDH1, CD81, NUAK1, ATP12A, FYN, RORC, CHRM4, IGFBP1, SIRT2, SLC5A1, MMP14, HDAC4, MAPK9, PTGER2, DCK, NR4A1, PRKCE, GABRB2, TGM1, DYRK1B, CPT2, FPGS, CCND3, PYGM, P2RY1, ACR, GABRA3, GBA2, GRIN1, PDE4B, PIK3CB, EP300, EIF4E, TRPA1, MBD2, PGF, HDAC2, SLC28A3, HTR1A, HPSE, ATIC, LARS1, KNG1, EPHB1, PLAU, FUT4, HDAC7, IKBKE, SF3B3, GRIK3, ICMT, KDM1A, TRPM8, CYP24A1, PREP, CHRM3, NTRK1, BRD4, PRKCD, EHMT2, PIK3C2G, NLRP3, HPGDS, PTGS1, PIM2, PLAT, NQO2, KCNA5, HSD17B14, HNF4A, CNR1, CCR5, ALB, PDE2A, OPRD1, MMP16, CSNK1D, PDE3B, NR3C2, NEU2, MDM2, EPHA8, GSR, CHRM1, KIT, CYP2C9, BLK, NR1H3, CTSV, CYP3A4, PTPN11, TRAP1, CASR, CYP11B2, PTPRF, HSD17B1, F3, S1PR2, MAPK8, COMT, AGTR1, MC5R, EGFR, CTRC, EDNRB, CDC45, ALDH3A1, CTSK, ADAMTS5, HTR2C, SIRT3, PLA2G10, CYP2D6, PDGFRB, HSD11B1, BACE2, TOP2A, BDKRB1, PTGES, FABP3, CCR1, LGALS3, PDE10A, F2, SLC37A4, APOB, WEE1, DNPH1, CES1, MAPK12, GRK1, CA14, S1PR5, FOLR1, ADORA2A, CTSL, GHSR, GBA1, BACE1, CHEK1, ACACA, AKR1A1, EIF4A1, MKNK1, ABCC9, SLC9A1, MAG, TNK2, S1PR3, HCRTR1, PRKCG, MMP7, ALDH2, DNM2, MPI, PTPN2, FABP5, CHRNB2, AHR, FAP, IGFBP4, GPR119, ADAMTS4, HRH1, PLA2G1B, SCD, MGAM, EZH1, CA13, CD38, GC, NOX4, CCR4, MMP3, NPY2R, PRSS1, TNNC1, CHEK2, MC4R, CYP19A1, CCNE1, SELL, PTAFR, ESR2, CASP2, GNRHR, MAST3, PTGFR, TACR1, MGMT, CAMK2B, GPR35, CALCRL, HMGCR, HCK, LPAR3, TRIM24, AKR1C4, PLK4, ESRRA, MMP10, CPT1B, GRIN2B, STS, GCKR, ERBB4, PDGFRA, CALM1, TBXA2R, GNPAT, TTK, DRD3, SQLE, PRMT1, CFTR, CA2, MPG, F11, GRM1, LPAR4, TLR8, AMY2A, IGFBP2, CCNT1, DRD1, PDE4D, ILK, YARS1, GRIK5, ABCG2, ABCC1, F7, EPHA3, CDK6, MAPK1, CXCR1, KDR, LIPA, PDE1A, CA9, HRH2, DAGLA, DRD4, MTOR, HK1, FHIT, RPS6KA5, SLC5A4, PRSS3, DYRK1A, DNMT3A, ADORA2B, EBP, SLC6A4, BRD9, GABRA2, PPP1CC, TKT, LGALS7, MAPK3, PLG, CETP, TNNT2, CDC25B, HDAC1, WNT3A, MCL1, ALK, SI, SLC19A1, LGALS4, RPA1, ICAM1, GSK3A, MTNR1A, MKNK2, CDK4, CASP7, MET, SPHK2, LTB4R, ADRA2C, SYK, HTR2A, SLC8A1, SRD5A1, TNNI3, PLA2G5, PDPK1, ADORA3, PHLPP2, P2RX7, HCAR2, LIPE, TRPV4, TP53, CSNK2A1, MAP3K8, GRK7, LDHB, SGK1, RXRA, PIM1, CNR2, PDE3A, DBF4, GABBR1, KDM5A, PRF1, FDFT1, ENPP2, GLI2, HSD11B2, TYRO3, CTSC, G6PD, EPHA7, CYP26A1, HDAC5, C3AR1, ABL1, SLC46A1, TMPRSS15, PER2, PTGDR, SPHK1, PIK3CD, OGA, TNKS2, RPS6KA3, EPHB3, RXRG, DNMT1, KDM4D, NCOR2, NEK2, CARM1, MDM4, ZAP70, FKBP1A, APH1B, MMP13, NAAA, PANK3, ITGA5, PLA2G7, CA4, TTR, HPRT1, SELP, ADRA1D, RAP1A, CACNA1B, CA12, MYLK, CYP1A2, CYP2C19, GCGR, SERPINA6, PIM3, ITGA4, EPHB2, GRM2, KCNJ11, P2RY6, PDCD4, TDP2, ERAP2, UNG, DAPK1, GPBAR1, ADRA2A, LYPLA2, QPCT, PPARD, TGFBR1, GRM5, KDM4A, SLC6A2, NOS1, TARS1, CSNK2A2, FABP4, AOC3, KDM5C, CCNA2, TOP1, LIMK1, KDM4C, ATR, ALOX12, CCNB1, PLA2G2A, EPHA5, PLK1, CASP1, NAMPT, ITGB7, CHRM5, EPAS1, MAGI3, GRM4, STAT3, STAT1, HIF1A, ALDH1A1, AVPR1A, CCNB2, ANPEP, SLC10A2, DGAT1, HSF1, GABRA6, NCSTN, AXL, GLS, PTPRS, IRAK4, PSMB5, PRKCZ, CHRNA4, NAE1, FASN, PARP2, GLUL, POLA1, PIK3R1, ATP4A, CASP6, OPRL1, CPT1A, APEX1, ASNS, MPEG1, MME, CES2, LAP3, LDHA, FGFR1, TLR7, CAMKK2, ST3GAL3, GRB2, NADK, FOLR2, ROCK2, P2RX3, CDC7, PTPRA, AKR1B1, PPP1CA, FFAR1, AVPR2, SOAT1, ECE1, YWHAG, AMPD3, FPR2, GLO1, TMPRSS11D, BMP1, EIF2AK3, CCR9, TRPC3, UBA2, FGF2, PSEN1, ITGB5, MEN1, THRB, NMUR2, HTR3A, CDC25C, CYP17A1, CAPN1, PIK3CG, PDE7A, VDR, MTTP, TLR9, ESRRB, CXCR2, GRIK2, EGLN1, CA5A, CDK5R1, KCNA3, ENPP1, KDM5B, AKR1C1, GRIA1, DNM1, FBP1, RPS6KB1, XDH, TK1, HDAC10, MIF, GRK6, PIP4K2C, PTGER1, RPS6KA4, ESR1, IARS1, NOS3, ABHD6, MMP2, PFKFB3, FOS, PDE11A, ACP3, VCP, PYGL, RORB, CCNB3, KIF11, PSMB8, CLK1, AKT2, ALOX15, PTGS2, PARP3, SELE, ADRA1A, PRKACA, MAPK11, LGALS1, TAAR1, F2R, MAOB, RPS6KA2, MAP2K1, DHODH, HSD17B2, SLC28A2, NOD1, PARP1, AURKA, VARS1, CCNE2, CACNA1C, CBR1, NOD2, CA1, FNTA, INMT, CFD, CYP51A1, NEU3, PABPC1, DHCR7, SMYD2, TRPV1, ALPG, FNTB, DPP4, ITGB2, GRK4, GSK3B, EDNRA, CSF1R, FABP1, NR1I3, JAK3, GLRA1, RORA, RAF1, FGF1, APH1A, KISS1R, ENPEP, RET, FAAH, NR1H2, CASP3, FTO, ODC1, MAP4K4, CYP11B1, AURKB, ITGB1, HDAC6, FEN1, ALOX15B, TUBB1, SERPINE1, CMA1, CTSB, AKR1C3, PON1, XIAP, LIG1, CELA1, AKR1B10, CDK1, CA6, POLD1, EHMT1, BIRC5, P2RY12, AGPAT2, CA7, RARB, CDA, ADK, LGALS9, SLC6A3, CHRM2, TUBB3, CCNA1, MTNR1B, GAA, MMP8, DRD2, ST14, PDE5A, ADAM10, GPR84, TACR3, IL6, ITGB3, HMOX1, XBP1, FABP2, CYP27B1, RBP4, ARG1, STAT6, MAP3K9, GABRA1, PSENEN, SRC, FOLH1, ALOX5AP, SLC10A1, EIF4H, DUSP1, ITGAL, ITGA3, AR, AKR1C2, ACE, TBK1, CHUK, GRIK1, BTK, NPY1R, PORCN, PDE4C, ALOX5, PNMT, PARP10, ADRB1, GRK2, CHIA, JAK1, VEGFA, CPB1, ADRB3, IDH1, EZH2, GART, BCAT2, TAB1, PTGIR, PRKCB, TPH1, SRD5A2, LIMK2, P2RY2, SCN5A, SLC1A3, F8, CHKA, DTYMK, RARG, IGFBP5, CHN2, ATM, ITGB6, MPO, CDK7, NAALAD2, NPY5R, ERN1, PIK3CA, NEU4, CBFB, TERT, S1PR4, CTSS, CXCR3, HSP90AA1, SSTR4, SCN9A, HK2, EPHB4, CDK9, PTGER4, ITGA2B, ALPL, BRD1, MMP1, SLC29A1, CCKBR, HTT, SCARB1, SLC6A15, SLC22A12, CDK2, GABRA5, PLA2G4A, HDAC11, SREBF2, SLC13A5, KDM4B, RRM1, EPHA2, ACACB, HDAC8, ITK, SBK1, PLA2G4B, PTGER3, GABRB3, KDM4E, VCAM1, MAOA, TNNI3K, HRAS, SMO, KAT2B, METAP2, CCKAR, BRPF1, JAK2, SAE1, INSR, SIRT1, APP, PLAA, TRPC6, HTR7, MELK, ADAM17, DNMT3B, CNOT7, SUV39H1, SNCA, PTK2, ITGAV, SETDB1, PTPN22, METAP1, GRIN2A, BRAF, TNFRSF1A, HCRTR2, KLK1, CLK2, LNPEP, NEK6, CDC42, FLT4, PDE8B, EPHA1, RPS27, MAPK10, CDC25A, TYK2, ST6GAL1, HTR1D, EZR, KLKB1, FUCA1, ITPR1, HRH3, CCND1, PSEN2, F10, TACR2, PPP2CA, OPRM1, IGFBP3, GRK3, CTSD, REN, BCHE, GLI1, ADCY5, NR3C1, HSP90B1, ACP1, GSTM2, TNKS, C5AR1, TBXAS1, JUN, NR1I2, PTP4A3, CTSG, CHRNA7, IMPDH2, SORT1, IL2, RAMP1, AMPD2, RPS6KB2, MMP9, PPARA, TGM2, FANCF, MAP3K7, ACHE, PPM1B, CD22, POLB, PDE1C, PTK6, PPARG, GABRG2, DHFR, RPS6KA1, F13A1, SLC22A6, CREBBP, SHH, CYP1B1, SLC16A1, GPR55, HDAC3, MAPT, MANBA, GRK5, PRKDC, BCL2L1, ADRA2B, IGFBP6, PTPN13, FUT7, ACLY, GSTP1, IDO1, KCNMA1, AKT1, ABCB1, RAC1, CA3, KCNH2, MGLL, PDK1, CYP1A1, RXRB, SLC5A2, ELANE, SHBG, LYPLA1, MMP25, PTPN1, TYMS, AMY1A, CASP8, PGD, S1PR1, PRKCH, MAPKAPK2, HSP90AB1, LPAR1, BRD2, MMP12, PTPN6, PNP, MST1R, LGALS8, PIN1, FLT1, LTA4H, ERCC5, PDE4A, ERBB2, TYR, P2RY4, SOAT2, DAPK3, ADRB2, PTPRC, LCK, EPHA4, KMT2A, TNF, HTR2B, CCND2, PPP2R5A, TDP1, PTGDR2, UCHL1, MALT1, PDE9A, MCHR1
Column: 40643_2025_925_MOESM2_ESM.xlsx-sheet_1-Table_S2_The_target_proteins_after_deduplication_of_common_compounds_of_medicinal_plants

Genes (1352): CYP27B1, IRF2BP2, SCYL1, CD28, IL12B, MAPT, ALPL, CYP1A2, CSF3, MEFV, RUNX1T1, BLOC1S3, SPINT2, PNLIPRP3, NUP214, ORM1, LARS1, GNB1, SDC1, PPARGC1A, MAPK10, KCNA5, ABCB1, GSK3B, GPX3, ACVR1B, BSCL2, AQP5, BECN1, SMAD4, SST, FH, PTK2B, IL6, SLPI, ELN, TAL2, NR1H2, CDA, GNRH1, BMI1, SLC11A1, NFKB2, SLC13A3, FASN, APEX1, TP63, CYP2E1, SETBP1, SPAG1, C1S, ACADM, DNTT, HPS5, TPMT, PDGFRA, AGT, DHFR, GJB2, VHL, PTPRC, CDK6, GGT1, CFTR, C3, GAA, CNOT1, FBP1, SARDH, NKX6-2, MFSD11, CD9, TGFBR1, MCPH1, PIK3CA, MKI67, RNASE4, HDAC3, PNP, RAC1, KLK2, NEK8, GP2, CLDN4, CBS, CA2, CASR, TFRC, CTCF, ABCB4, DGKE, MAFB, CSF2RA, NKX2-2, SMO, DIS3, RFX6, ZG16B, EZR, TCF3, SRPRA, CD79A, CCND2, RUNX2, IL6ST, TFE3, MYH7, IL17A, PPARA, NCOA3, RECQL, RFX3, SLC35C1, SFTPC, IL10, CEACAM3, PRPF8, DNMT3A, GDF11, PALLD, NBAS, PLCG1, TNFSF10, FBXW7, MUC1, BRAF, CD33, MSH2, PNLIPRP1, DPYD, TGFBR2, TNF, CD80, ADRB2, EPHX1, SETD2, RPL35A, TRPV6, WIPF1, RAD50, IFNGR1, FANCM, REG1B, HSPD1, CXCR2, DRD2, CLN3, GNAS, XPC, CDKN2B, RPS14, SOS1, PRDM1, ENO2, ZEB2, RPL26, CEP290, XDH, MAPK3, RUNX1, RARG, LPL, IL6R, TXN, VCAM1, ACE2, ROS1, PYGM, CD163, SDHB, GLIS2, CD40, FASLG, ACSL6, PDX1, CYP1A1, ELANE, LPIN1, FBN1, TGFA, FANCD2, TINF2, SUZ12, ALDOB, PMS1, SOCS1, FAF2, CHI3L1, MECP2, CEL, KLKB1, PGK1, TPP1, CDH2, PRSS2, ITGAL, CDC42, CELA2A, CIITA, RASGRP1, PTRH2, ADAMTS13, NQO1, BLNK, PCSK9, ANGPT1, CCL2, AXIN1, MMACHC, C1R, BRCA2, HPRT1, NEUROD1, RANBP2, THBD, STAT5A, EPOR, VDR, ABCC9, PLAU, ARID1A, CKS1B, POLG2, AVP, WAS, ERCC2, FLT3, KCNJ2, CASP8, ATR, PIK3R1, CALR, PLAT, BAALC, ALOX5, MYH9, DMD, TCAP, EDN1, ERC1, VIM, TNFRSF13B, NOX4, OTC, CTPS1, CYP3A4, FAM174A, PDGFRB, SYK, IGF1, PTEN, PIK3C2A, CD38, CLU, STK11, SOCS3, ADORA2A, PLA2G2A, CXCL12, IFNA1, ATP7B, CALCA, PRSS27, SAA1, EGR1, SCN1A, GPI, DDX3X, FCGR2A, HPS6, MRTFA, KCNJ11, KCNE2, CKB, DNMT1, BCL11B, AGPAT2, MECOM, CXCL9, FOXA2, REN, TCN2, PAX6, AVPR2, BCL2, SELP, TP53, HHEX, FOXO1, RNASE1, RNASE3, HLA-DRB1, CAV1, IKZF2, CCL3, IHH, ACTB, PRDM16, SAMD9L, FGF21, FCGR3B, EPCAM, CHEK1, BAP1, MTAP, REG3A, VEGFA, BIRC3, ERG, ERBB4, IRS1, EIF4E, CD4, NAA10, CDKN1C, CSF1, EIF4EBP1, GH1, SOX11, COL4A1, PRKCA, IL1B, CYP2C19, EIF2AK4, CHUK, TNFRSF1A, HMGA2, SERPINA3, IDH2, XIAP, CPT2, APOB, H6PD, ACE, KLF10, SH3GL1, ANKRD26, LMO1, PROX1, IL2, ZCCHC7, CCL17, TOP2A, MPI, CCK, SLC37A4, CELA3B, SMAD7, SLC25A13, CYCS, BCL2L11, NT5C2, PDE3B, ITGA5, SLC46A1, GIP, AFF1, BRD4, CXCL8, EGF, IRS2, CTLA4, PIK3CB, PCCA, PRKCB, IDO1, NTRK1, SIRT1, GATA2, CKMT2, BAX, SERPING1, FLT1, CCND3, DNM2, MAPK8, CXCR1, HLA-A, HSPA1A, KRT20, WFS1, PGR, NGF, TG, UROS, TTN, XRCC2, PNLIP, NFKB1, PTPN22, CPA2, CUX1, IDUA, BMP4, UCN, NTS, CD46, FAM3B, AMY2B, DKC1, TCIRG1, PPARG, PKM, GHRL, TREM1, SBDS, STAT2, PLA2G6, GCGR, GSTM1, PNPLA2, HNF1A, MIF, BDNF, VTN, GATA1, F7, BLK, HDAC2, TSHR, PARN, PTHLH, CD40LG, B2M, CST3, PCNA, GHRH, XRCC6, LEF1, RINT1, PPT1, HBEGF, ISL1, BMP6, KCNH2, SF3B1, BMPR2, HNF4A, IRF8, HMGCL, GSR, CD8A, IKZF3, GDNF, PBRM1, GLIS3, BARD1, THY1, GPT, PLA2G7, SERPINE1, S100A4, MMAB, STX1A, RPS19, IL12A, APOA1, ALDH1A2, SHH, NSD3, CDKN2A, NCF1, KRT19, MUTYH, GCDH, DSP, GAMT, CCKAR, SSTR2, KDM6A, RBBP8, ASXL2, CD276, MTOR, RBM15, RNASE8, HMOX1, PTPRN2, PTH, CCNB1, TIMP1, TYK2, JAK1, EPHB4, BSG, MASP2, DNAH8, ADIPOQ, FANCA, SLC9A1, MAGT1, IFNG, STXBP2, SRP72, SELL, ABL1, DDX41, MYC, ANXA5, MPO, CASP1, NDUFA13, YY1, MAPK14, IL4, ADCYAP1, POLG, HNF1B, DDR2, NRAS, CBLB, KRT8, FGFR4, AREG, MRE11, RUNX3, PHF6, PGF, THBS1, CXCR3, JUP, PNLIPRP2, ITGB2, HOXA9, ALDH2, ATRX, NABP1, IGFBP3, MEIS1, HSPB1, UBR1, SRC, PDCD1LG2, BMPR1B, LAMTOR2, IL1RN, NPY5R, HSPA4, SFTPB, SLC22A5, MYO5A, CRP, HBA2, SDHC, BAD, BMP2, SCNN1A, ANGPT2, AMBP, PSMB2, FSTL1, XPO1, GHR, FOXP3, NPM1, ETS1, SOD1, NCF4, NPHP3, CDH5, VEGFC, RPL5, FHIT, PF4, RARA, SF3A1, WRN, PRPF40B, CYP2D6, RARB, SCN5A, NR3C1, DTNBP1, TRB, FN1, NF2, ENO1, PCSK1, IL1A, PRL, CPA6, BUB1B, PTK2, CAV3, PYY, CEBPA, ANG, CTRB2, GDF15, GCG, ABCC2, TF, SDHD, NUMA1, NOS2, RAG2, SELE, GRB2, SMAD3, TERF2IP, ADH5, FGF10, CD68, KIT, NPY4R, SLC4A1, FTO, GSTP1, CSF3R, FIP1L1, ESR1, STAT5B, PICALM, DUSP22, PRKACA, EP300, GLI1, SERPINF2, ACD, MMP9, HAVCR2, ADM, NR5A2, AGER, SLC6A3, CFI, CKMT1B, APOA2, MCL1, RNASE9, KITLG, AP3B1, RNASE2, FGF1, HEXA, S100A9, IFNGR2, SOX4, JAGN1, MALT1, PRSS1, MVP, PIM1, LMO2, NF1, INS, ID3, GRP, ISG15, CELA1, COX4I2, ZBTB16, CYBB, PAX5, PMM2, POSTN, S100A8, STAR, SERPINC1, USB1, PIK3CG, CSF2, IL22, TSC1, AMY2A, TP73, NRP1, HMGCR, GNA11, SYP, GATA4, FOXO3, GLP1R, SPINK1, AFP, STIL, JAK2, CHIC2, GAD2, BCOR, BCL2A1, TBK1, AKT1, CADM1, SRP19, ID4, UBE2T, LYN, PITX2, FGA, SAA4, TPT1, RXRA, SPTAN1, FLNB, RAD51D, TNFRSF11B, GFAP, RYR2, NAMPT, CPA1, DSG2, MET, FLCN, GZMB, TJP1, MMP2, MTRR, RNF43, RNASE7, FGFR1, RAD54L, PC, CLPS, PTGS1, TMEM43, EFL1, OCLN, CDKN1B, UCHL1, ITK, BTK, GSTT1, FGF2, IGF1R, MYBL1, RRM1, ADH1B, FERMT3, POMC, NHEJ1, HDAC1, GATA6, JAK3, TNFRSF10A, NLRP3, KRT18, ADH1C, CDH17, F3, RNASE11, NKX3-2, EBF1, PIM2, ACADVL, TGFB3, SCARB2, ACVR2B, DPP4, TNFRSF9, G6PC1, HLA-DQA1, G6PD, TIMP2, SRP54, DCK, GUSB, TCF7L2, MMAA, TLR4, CTNNA1, ACTC1, KLF4, NUP98, BCKDHA, CCL5, PIK3CD, GPIHBP1, MBP, HLA-G, RAC2, PLK1, TEK, MDM2, HMGB1, CDH1, KCNK3, CDK12, STAT6, SLC6A8, TERT, CTNNB1, ERCC1, PAH, NFKBIA, NKX6-1, MGMT, APOE, NBN, HFE, MNX1, KRT7, FADD, SLC10A2, SEPTIN9, ABL2, EIF2AK3, ALDOA, SLC16A1, AGTR1, CD27, CCR6, NEU1, LDHA, ONECUT1, IL15, HSP90AA1, VPS45, UROD, RPS6KB1, PPY, SCTR, P2RY8, PLAUR, RPS26, HES1, LIPC, ITGA2, LMNB1, ATG2B, TRPV1, BRIP1, PIGA, CPB1, UNC93B1, FOXM1, ACO2, CDC73, VWF, AFDN, TRMU, RAB27A, DPAGT1, MAP3K14, MME, AICDA, SLC2A2, GFI1, SLC2A4, RNASE13, SCARB1, POT1, ASS1, PTGS2, LTF, IRF1, BRCA1, ZEB1, COMP, LBP, GAL, FANCI, RTEL1, SF3B2, ARID5B, BCHE, PTPN11, SMARCA4, CEACAM5, LGALS3, TLR3, SPI1, EWSR1, AKT2, ADA2, FOS, KMT2D, MEF2B, IL11, CCND1, EDNRA, G6PC3, MAPK1, NFE2L2, GREM1, H3-3A, MBL2, RAD51, TICAM1, CD70, PRKCD, PRTN3, MYH11, SET, KCNJ5, NPC1, MYB, ABCG2, TFF1, KDR, TAFAZZIN, ANXA2, MLLT10, SPP1, RBP4, IL33, AKT3, BIRC5, SP1, HIF1A, LEPR, MMP3, CCL11, AQP1, ABCC6, BAG3, KLF11, F2R, TWIST1, CFH, BCR, SMPD1, SEPSECS, ARAF, LYZ, GLA, PAG1, EIF4A1, RAD21, TUG1, GBA1, BAK1, CAT, ICAM1, MPL, CARD11, IER3, CHGA, BCL6, TGFB1, MB, EPO, HSPA1B, ATM, CASP2, TRAF3, ALAD, REG1A, IKBKB, TMPRSS15, LMF1, LYL1, HSPA5, GCLC, LIG4, SRSF2, FANCL, RBM8A, PLG, SCGB1A1, SLC19A2, LRP5, TFG, PGM3, RPGR, GNAQ, MLPH, EGFR, AK2, HMBS, CCL20, SNAI1, GALT, CD36, SLC22A12, CLDN2, FGF23, ILK, CDX2, ERBB3, ASXL1, VMP1, U2AF1, NPY, CD44, ERBB2, F8, CETP, ABCC8, IFNB1, JUN, NOTCH3, JUND, IL5, PMP22, BCL10, CCDC85B, CTC1, CD86, GATM, CASP3, HAX1, MAP2K2, EIF2B1, CCNA2, CDC20, NPY1R, IKZF1, STAT3, ALAS2, NOP10, CXCL10, APC, SLX4, SLC6A4, ID1, PTCH1, MLH1, MLLT3, CELA2B, CTRC, PAX4, INSR, PECAM1, XRCC1, RABL3, RETN, MBD4, MITF, CDKN1A, IL1R1, DIS3L2, NOTCH1, NOTCH2, NAF1, NHP2, L1CAM, MLF1, HOXA10, ITGB3, CRLF2, FANCE, CPOX, PHGDH, GSTM3, COL4A2, IL2RA, SIRT3, NEUROG3, U2AF2, HLA-DQB1, TSC2, HAMP, CD7, PKP2, TYMS, VAV1, CD274, MAP2K1, CD34, SMC3, CCNE1, CDKN2C, SULT1A3, UGT1A1, RET, MTR, GATA3, CASP7, RHOA, TNNT2, CRH, SMARCB1, IL3, F5, CCR2, LAMTOR5, MYCN, CP, HLA-DPB1, IL13, LAMP2, E2F1, TBL1XR1, MSLN, PPDPF, PKD1, TGFB2, CASP9, CKMT1A, NCOR2, CDKN3, LEP, MUC4, PPOX, IL7R, NTRK3, NAT2, LTA, MYD88, ACHE, NDRG1, CACNA1A, ETV6, WT1, TET2, YAP1, CTSL, GCK, CDK4, CBLC, LACTB, ERCC4, TYMP, FURIN, CD82, BCL2L1, RNASE6, ABCG8, DNAJC21, FABP2, CHD1, LIF, TLR2, HRAS, BID, TH, ITGAM, TRIM27, CDK2, LGALS1, HNRNPK, RPS10, HAVCR1, NOS3, SCT, SH2B3, PPM1D, COMT, IGF2, NCAM1, PRF1, RNASE10, FANCC, FAS, EIF2AK2, CEACAM6, RHO, VIP, RELA, ANPEP, BGLAP, TNNI3, HADHA, CCL4, ESCO2, NSD1, KRAS, APP, IDH1, CACNA1C, LAMC2, PTX3, POLE, MUC5AC, ITGA2B, MAFA, PBX1, F2RL1, APOC2, CCR5, PKHD1, HDAC6, TGM2, HDAC9, HGF, ITGB1, MEN1, PTF1A, IAPP, ACKR1, IL12RB1, CSF1R, WRAP53, F10, IL7, CEBPB, DEK, TOP1, ABCC3, ENG, PMS2, BMPR1A, CTSB, BUB1, CTSG, RPL11, TNFRSF10B, FGFR3, PTS, RPN1, PRKAG2, DOCK8, UCP2, ZCCHC8, TFF2, LOX, ILDR2, C11orf65, HPS3, CCN2, NCF2, APOA5, PARP1, CFLAR, CREBBP, POLD1, TTR, EZH2, S100B, NPPB, ALK, ALB, KNG1, CD14, NES, SLC2A1, RAD51B, THPO, RECQL4, HOXB13, RNASE12, PML, LRRC56, EIF1AX, SEMA3A, FAH, DGUOK, PPDPFL, DIABLO, TAL1, IL2RB, RPL15, HLA-B, SMAD9, GSN, GAST, AURKA, FECH, SLC9A3, VPS13B, GLUD1, SLC26A9, RAF1, KDM1A, SLC17A5, HADH, CBL, SMAD2, IRF3, ADA, TGIF1, HBA1, MYBPC3, CTSC, CHEK2, CXCL1, SFTPD, STAT1, ACP1, LDLR, EDDM3A, ABCC1, NTRK2, FGFR2, CKM, LMNA, OFD1, BCORL1, AIP, MTHFR, EDDM3B, FGF7, PCCB, SLC29A1, RNH1, DBR1, STAG2, HLA-C, SLC19A1, HBB, F2, CREB1, RPS7, CLTC, IL18, INSM1, ONECUT2, MUC16, FPR1, KCNQ1, RAD51C, CYBA, KMT2A, FANCF, BLM, TNFAIP3, TNFRSF1B, SERPINA1, PRSS3, LCN2, DICER1, SPARC, GJA1, MMUT, MMP1, RB1, MMP7, PDCD1, SOX9, PALB2, PLCG2, ARX, JAG1, RYR1, GPC3, MUC2, GAPDH, PRKDC, CCKBR, INVS, FUS, LPP, FANCG, KLF2, HP, PROM1, IKBKG, COPA, CYP27A1, SOD2, AR, PUM1, FBXW2, NPPA, DNMT3B, KCNN4, PRKAR1A, PARK7, IFNA2, MSH6, XPA, PIK3C2G, NAGLU, ACVRL1, CXCR4, CD79B, PLA2G1B, CCR7, ENPP1, TAC1, TMEM67
Column: 40643_2025_925_MOESM3_ESM.xlsx-Sheet1-Table_S3_Screening_of_AP_disease_targets

Paper: PMC12311076
